Paper: PMC10730446
Gene lists read by software from the paper's tables and supplementary files (Rummagene). Names were converted to human gene symbols, whatever the organism studied; row order is not kept.

Column: SAFP-65-5774.nxml--Child
Caption: A total of 53 interviews were conducted as shown in **Table 1**  Characteristics of participantsC1C2C3C4C5C6C7C8C9C10C11-11
Genes (8): C9 C5 C12orf57 C3 C2 C7 C4A C6
